Source: Rummagene, which extracts columns of genes from supplementary tables. Genes are given as human symbols even where the study used another organism, and not in the table's order.

Genes (6): BCL11A CCR5 CFTR FMR1 RP2 YES1
Column: SCI2021-8130828.nxml--Related_genes
Caption: phenotypic changes and, potentially, the identification of disease targets for clinical research and therapy. **Table 3**  Current challenges of gene editing in different diseasesCFTR\CRISPRProtein PCSK9CCR5YesBCL11ATALENFMR1RP2

Paper: PMC8651378
